Paper: PMC12530203
Source: Rummagene, which extracts columns of genes from supplementary tables. Genes are given as human symbols even where the study used another organism, and not in the table's order.

Column: peerj-13-19986-s003.docx-0-Gene
Genes (36): CCDC149, WAPL, SLC2A1, YPEL1, BCO1, PER3, NPAS3, HPS5, CRY2, AFAP1, LCORL, LGI2, BCO2, QDPR, MMP17, PER2, MYOF, MITF, KCTD21, ALX1, TYR, SLIT2, STARD3, LAP3, HMGA2, PCSK2, CRY1, AGRP, WNK2, MC1R, CLOCK, TGFB2, CD36, ASIP, CREB1, DLK1
